Paper: PMC9120492
Source: Rummagene, which extracts columns of genes from supplementary tables. Genes are given as human symbols even where the study used another organism, and not in the table's order.

Column: 41598_2022_Article_12030.nxml--Fi
Caption: implements 30-times all algorithms, then the values of 30-time running is saved in Table **6**  Wall-clock time costs (second) on benchmarks of POA and other participantsFAF1F2F3F4F5F6F7F8F9F10F11F12F13SumRanking
Genes (10): ATP5PF, F10, F11, F12, F2, F3, F5, F7, F8, F9
